Source: Rummagene, which extracts columns of genes from supplementary tables. Genes are given as human symbols even where the study used another organism, and not in the table's order.

Genes (9): C3, C9, C5, C7, C6, C4A, PLAC8, C2, SUPT20H
Column: EVA-19-e70326-s001.docx-2-Site; EVA-19-e70326-s001.docx-5-Population; EVA-19-e70326-s001.docx-10-Unnamed_0

Paper: PMC13629290
